Paper: PMC9458859
Gene lists read by software from the paper's tables and supplementary files (Rummagene). Names were converted to human gene symbols, whatever the organism studied; row order is not kept.

Column: Table_2.docx-0-Gene
Caption: Click here for additional data file
Genes (21): IGF2BP3, HNRNPA2B1, RBM15, WTAP, YTHDF3, YTHDF2, RBM15B, VIRMA, METTL14, METTL3, IGF2BP2, YTHDC1, FTO, EIF3A, YTHDC2, IGF2BP1, METTL16, HNRNPC, ALKBH5, ZC3H13, YTHDF1
